Paper: PMC4816531
Source: Rummagene, which extracts columns of genes from supplementary tables. Genes are given as human symbols even where the study used another organism, and not in the table's order.

Column: pntd.0004570.s003.xls-LCL_vs_C_UP-Unnamed_1
Caption: interaction (All lists of differentially expressed genes and Venn diagrams are in supplementary file **S1 File**)  Overlapping genes and Venn diagrams for non-stimulated vs LPG-stimulated samples.(XLS)  Click here for additional data file
Genes (13): ANXA3 HLA-A GADD45B P2RY14 HYDIN CYP17A1 IFNG JUNB H4C14 DNAJB1 OR4N4 JUND LTF

Column: pntd.0004570.s003.xls-LCL_vs_C_UP-Unnamed_2
Genes (9): FHDC1 GBE1 XCL1 GOLGA6B OR4F16 TCFL5 C3AR1 OSM LCN2

Column: pntd.0004570.s003.xls-LCL_vs_C_DOWN-Unnamed_2
Genes (12): SNX9 CLIC2 IL13RA1 NCCRP1 GNAQ TSPAN33 SPRR2B SPRED2 ANKRD30BL TMEM176A SLC16A6 CD38

Column: pntd.0004570.s003.xls-LCL_vs_C_DOWN-Unnamed_3
Genes (28): CCR7 FSCN1 THBS1 LRRK1 ADAM19 DSG2 CCL22 FLT3 PSD3 TBC1D8 LAMP3 NR4A3 MMP7 FBN1 FABP5 NQO1 ITGB8 TFPI SLCO5A1 CRLF2 CD86 EHF CYP1B1 CXCL13 MREG TVP23A CCL1 CCL24

Column: pntd.0004570.s003.xls-LCD_vs_C_UP-Unnamed_1
Genes (11): KIR2DS5 HLA-DOB TTC16 DRD3 SGCE ARHGEF28 ST8SIA1 IFNG KIR2DL5A MYO3B CCDC141

Column: pntd.0004570.s003.xls-LCD_vs_C_UP-Unnamed_2
Genes (17): ATP1A3 CD3G KCNA3 KLRG1 SATB2 KIAA0825 MYO6 GLB1L2 TTN ZNF80 TMEM244 THEMIS FCRL6 GZMH ABCD2 PROK2 PTPRM

Column: pntd.0004570.s003.xls-LCD_vs_C_UP-Unnamed_3
Genes (13): CUBN GRAP2 PRSS23 MT1E SLC4A7 ARHGAP11A SLC4A4 CSGALNACT1 NMUR1 CXCR1 HLA-DPB1 ATP8B2 GSTM1

Column: pntd.0004570.s003.xls-LCD_vs_C_DOWN-Unnamed_1
Genes (23): RGS2 CLDN22 CYSLTR1 GAB1 LGALS9 GPNMB EXPH5 SDCBP SCIMP STX3 CD68 FPR3 WWC2 RALGPS2 NREP CYTH3 MOSPD2 GSN SWAP70 TSPYL5 OCRL CCDC50 FKBP5

Column: pntd.0004570.s003.xls-LCD_vs_C_DOWN-Unnamed_2
Genes (58): NCCRP1 PAG1 STX11 MAFG IL6 TBC1D9 RASGEF1B IL2RA EREG EPB41L2 PTGS2 C2 IL6ST BMAL2 TNF INHBA MARCKS ARHGAP31 IL1B SOD2 NCR3LG1 GBP1 DNPH1 RNF144B MGLL GM2A NAMPT PELI1 RELB TSPY1 RUNX2 TRIP10 TMEM176A IRF8 KMO HIVEP1 FEZ1 KLF11 ALCAM NFKBIA CCL3 CCL20 STARD10 ANKRD30BL NFKB2 IL12B CD82 SPCS2 TNFAIP6 NRP2 STAT1 NFKBIZ CD200 ZNF267 BIRC3 IL1A MREG TASL

Column: pntd.0004570.s003.xls-LCD_vs_C_DOWN-Unnamed_3
Genes (119): SLC9A7 TIAM1 UBE2E2 EHF DAB2 PMAIP1 GRK3 SCRN1 KIF13A IL15 ST3GAL6 CERS6 CXCL8 EVI5 TMEM123 CCDC88A TMEM14C ITGB8 KYNU CD83 TMEM255A RASSF2 APOO CYP27A1 IFI30 SLCO5A1 MMP7 LRRK1 IL13RA1 CTSB CCL24 FBN1 CXCL13 CXCL16 PSD3 ZNF415 S100A11 SLC7A11 IDO1 IGFBP7 IGSF6 GTSF1 CCL1 MMP9 ADAM19 TXN SERPINB2 SPRED2 TXNRD1 RGS1 IDO2 RAB31 CD80 ANTXR2 CLIC2 DENND5A CSF2RA GNAQ IGF1R SNX9 THBS1 CD86 CCL22 PGD CCR7 ADAM28 DAPK1 HLA-DRA EBI3 HLA-DQA2 UTS2 DUSP1 TVP23A SPART HLA-DQA1 CCL2 BASP1 IL1R1 FABP5 MARCHF3 CYP1B1 LAMP3 EGR2 AHR CREG1 SYK DAPP1 CARD6 SHTN1 NRIP1 CRLF2 PLA2G7 DUSP5 MPZL1 MGST1 NPC2 SLC41A2 NR4A3 GPR183 ME1 WDFY4 TSPAN33 JAML NEDD4L L3MBTL4 FCER1G RASGRF2 IL12RB2 LYZ CALCRL CYBB TFPI FSCN1 FLT3 TBC1D8 DSG2 CHI3L1 IL18 NQO1

Column: pntd.0004570.s003.xls-LCD_vs_LCL_UP-Unnamed_1
Genes (7): SGCE OR5M3 EIF3F PINK1 KIR2DS1 TMEM244 ZNF443

Column: pntd.0004570.s003.xls-LCD_vs_LCL_UP-Unnamed_2
Genes (13): LY6G5C KIR2DS4 STING1 AASS MT1E KIR3DL2 RXRB CFC1B CMKLR1 BDP1 FCRL6 ARHGAP11A BAG6

Column: pntd.0004570.s003.xls-LCD_vs_LCL_UP-Unnamed_3
Genes (6): HLA-DOB NMUR1 RASSF1 THEMIS PTPRM GLB1L2

Column: pntd.0004570.s003.xls-LCD_vs_LCL_DOWN-Unnamed_1
Genes (25): P2RY13 MARCKS ANXA3 CLDN22 NPC2 SIGLEC5 FPR2 AIM2 CSF3R FCGR1A PPT2 JUND WWC2 P2RY14 TSPY1 HYDIN HP SUCNR1 KCNJ15 CEACAM6 LTF DDIT3 STAP1 ALOX5 CNR2

Column: pntd.0004570.s003.xls-LCD_vs_LCL_DOWN-Unnamed_2
Genes (90): KDM6B TNF IL1B TFEC STAT5A HIVEP1 KLF10 SGPP2 MAFG L3MBTL4 H4C14 CCL20 TCFL5 NBN IL1R1 SYK BIRC3 PLXNC1 NFKBIZ CAMKK2 HIF1A LY6G6C CCL4L1 PMEPA1 GPR15 GOLGA6B SERPINA1 RILPL2 CCRL2 NFKB1 SCRN1 TMEM88 DRAM1 IL12RB2 COXFA4L3 PLK2 CCL3L1 BID IL6 OSM CXCL1 ABCA13 IRAK2 CXCL2 EDN1 CD22 PLEKHM3 AP1S3 PDE4B SPATA6 GAPT KCNJ2 FFAR2 CLIC4 LIMS1 FHDC1 STARD10 NCF1 IL2RA BCL2A1 ADORA2A PTGS2 NCR3LG1 DMXL2 MAP3K8 RASGEF1B PPIF PLAU SPART DAPP1 SIGLEC14 HLA-DRA EBI3 GRAMD1A DUSP16 ADAM28 SLC43A3 CLEC4E MXD1 LAMP3 IL1A KATNBL1 MCTP1 PLK3 GBE1 CASP5 CD55 P2RX4 ADGRE1 CD83

Column: pntd.0004570.s003.xls-LCD_vs_LCL_DOWN-Unnamed_3
Genes (77): ORM1 MPZL2 IGSF6 IRAK3 KIT LYZ CXCL8 FPR1 CEACAM8 S100A9 HSPA1B IDO1 SOCS1 CCL3 JAG1 HSPA2 IL7R IER3 UTS2 GSTM4 S100A8 PPP1R15A SAMD12 KYNU LIMK2 TIFA CD24 RGS2 HSPA6 FOS VEGFA GRAMD1C TAF4B NAMPT CD82 TNFAIP6 STX3 GLT1D1 NR4A2 PELI1 HSPA1A FCER1G CEACAM1 LCN2 SLC7A11 PLA2G7 G0S2 NFKBIA S100A12 C3AR1 RGS1 EGR1 IFIT2 GBP1 DEFA3 HCAR3 FOSB GADD45B PI3 JAML CYSLTR1 VSTM4 NFKB2 IFI30 MARCHF3 TREM1 DUSP10 CRISP3 JUNB DENND5A MMP8 AQP9 SOD2 TMEM123 DUSP1 PMAIP1 PDE7B
